Source: Rummagene, which extracts columns of genes from supplementary tables. Genes are given as human symbols even where the study used another organism, and not in the table's order.

Genes (44): ACTR2, ATOSA, AURKB, BCL9, BIRC5, BLOC1S6, CCDC136, CCNF, CDKN3, CEP70, CKAP2L, CLIP4, CLU, CREB5, CREG1, DENND6B, DNMT3B, EML6, GAS2L3, IGF2BP2, KIF20A, KLHL28, LCLAT1, LRP8, MIGA1, MKI67, MYBL2, NCKAP1, NEK7, PARP16, PDCD4, PIANP, PIF1, PPP1CC, PRR11, PSRC1, RNF130, SCAMP5, SPNS2, TBL1X, TLCD4, TSPAN18, TYW3, UHMK1
Column: 41467_2019_12071_MOESM12_ESM.xlsx-Supplementary_Data_10-Unnamed_1
Caption: OS of patients stratified by median expression of the corresponding gene (Supplementary Data 9, **10**)  Supplementary Data 10

Genes (45): ACTR2, ATOSA, AURKB, BCL9, BIRC5, BLOC1S6, CCDC136, CCNF, CDKN3, CEP70, CKAP2L, CLIP4, CLU, CREB5, CREG1, DENND6B, DNMT3B, EML6, GAS2L3, IGF2BP2, KIF20A, KLHL28, LCLAT1, LRP8, MIGA1, MKI67, MYBL2, NCKAP1, NEK7, PARP16, PDCD4, PIANP, PIF1, PPP1CC, PRR11, PSRC1, RNF130, SCAMP5, SPNS2, TBL1X, TLCD4, TSPAN18, TYW3, UHMK1, UQCC6
Column: 41467_2019_12071_MOESM11_ESM.xlsx-Supplementary_Data_9-Unnamed_1
Caption: (Fig. 3c, Supplementary Data 8). Using microarray data of 166 patient tumors in which **9**  Supplementary Data 9

Genes (11): ADGRG2, CDC25A, DTL, ESPL1, EXO1, FIRRM, HJURP, MYBL2, NEK2, NPY1R, RAD54L
Column: 41467_2019_12071_MOESM5_ESM.xlsx-Supplementary_Data_3-Unnamed_1
Caption: with high clinical relevance, we crossed two datasets. The first comprised expression microarrays of A67**3**  Supplementary Data 3

Genes (71): ACTR2, ALDH1A1, AMDHD1, ATOSA, AURKB, BCL9, BIRC5, BLOC1S6, C2orf81, CCDC136, CCDC184, CCNF, CDKN3, CEP70, CFAP65, CKAP2L, CLIP4, CLU, CREB5, CREG1, CYB561A3, DENND6B, DNMT3B, EML6, FRAT1, GAS2L3, HID1, HLA-DPA1, IGF2BP2, INAVA, ITGA7, KIF20A, KLHL28, LCLAT1, LRP8, LRRC4B, MIGA1, MKI67, MYBL2, NCKAP1, NDUFAF3, NEK7, NEXMIF, PARP16, PDCD4, PIANP, PIF1, PPP1CC, PRR11, PRR29, PSRC1, RAB27A, RNF130, RUMY1, RUMY2, RUMY4, SAMTOR, SCAMP5, SCAND3, SCN3B, SPAG1, SPNS2, TBL1X, TLCD4, TMEM198, TRIM23, TSNAXIP1, TSPAN18, TYW3, UHMK1, UQCC6
Column: 41467_2019_12071_MOESM9_ESM.xlsx-Supplementary_Data_7-Unnamed_1
Caption: We then focused on the **7**  Supplementary Data 7

Paper: PMC6739408
